Source: Rummagene, which extracts columns of genes from supplementary tables. Genes are given as human symbols even where the study used another organism, and not in the table's order.

Genes (163): SLC4A1, UROS, ZBTB44, CHST2, CXCR2, GPR137, BCL2L1, LHPP, SLC1A5, PHLDB1, CYB5R3, GPA33, SLC25A37, TMOD1, PIP4K2A, THOC2, R3HDM4, ALAS2, PHOSPHO1, FCGR3A, E2F2, GUCD1, DENND6B, GPR146, HBE1, HPCAL1, WAS, GFOD2, TMEM86B, IRX1, TENT5C, SPICE1, ZMAT2, DCAF12, SESN3, RPS6KB2, EEF2, CALM3, MFGE8, HPS1, RNF213, SOX4, ACTRT1, TRIM58, OR2W3, TBC1D10B, CBX6, VWCE, FEM1A, GATAD2A, WDR13, NPRL3, SPATA2L, FOXO4, SACK1F, NUCB1, SELENBP1, MKRN1, C9orf78, HBA1, MAGEL2, PSMF1, TNIP1, MED25, LYL1, IGF2BP2, HBD, RXRB, FOXJ2, KLHL22, NR1D1, FBXO7, FIS1, UBXN6, ZNF428, RAB2B, CA1, ATXN7L3, LGALS3, GANAB, HBM, MTURN, CAMK1G, GCC1, STK36, MOSPD3, HBQ1, SPRYD3, YBX1, ATP6V0C, TM7SF3, KCNJ10, GSPT1, CCDC51, BLVRB, TPRA1, ASCC2, WBP2, TUBA4A, MAP2K3, STOM, PPP3R1, RPIA, HBB, DPYSL5, MYL4, SIAH2, ELOA, SLC25A23, HAGH, TMEM158, SNCA, RAB35, SLC38A5, GNPNAT1, TMPRSS9, IFIT1B, PRR5, GP9, AHSP, HIVEP3, IFI27, VCF1, OBI1, OSBP2, FXR2, TSPAN5, VTI1B, EPB42, HBG2, HSPB1, SRRD, YBX3, LMAN1, MDH2, GUK1, ZNF419, DNAJB2, TMBIM1, SMOX, AGO2, HBA2, SYT11, UBE2M, TNS1, RNF11, HBG1, CCNI, TSSC4, STRADB, PINK1, GCN1, CARM1, SLC25A39, GPC6, GLRX5, B4GALT3, XPO7, GMPR, FOXO3, RTF1, CHD8, UBE2F
Column: CTM2-15-e70498-s008.docx-0-Upregulated_genes

Genes (192): ID2, GPSM3, GTF2B, RPL15, ATP5PO, HNRNPM, IMP3, DDX39A, H2AZ1, PCNP, ILF2, SAT2, CALM2, RPL27A, OCIAD2, ATP6AP2, CCDC59, RPL13A, GLO1, HNRNPH1, ADRM1, RPL4, POLR2F, PNISR, EIF4G2, SS18L2, PPP3CC, EIF2S3, TSEN54, SF3B5, RBBP7, DDT, SIVA1, FNBP4, MED6, HINT1, ATRAID, HMGN1, HBEGF, CLK1, CD3G, FOXN3, ATP5F1A, EIF3D, RALB, CLNS1A, BTG1, LAMTOR3, OSER1, PPP1R2, TMEM71, BTG2, IL1B, PMPCB, UQCRQ, RPL24, RPL22, MGST3, YJU2B, RPS19BP1, IMP4, ANAPC5, PSMA5, TNF, RPS9, CCT8, TBCC, COMMD3, NIFK, MRPL41, ANKRD49, ZNF148, SPAG7, RMP24, PAXX, PTPRCAP, DNAJB1, MRPS21, LPIN1, MDH1, MMADHC, HSPA8, ASNSD1, PSMG2, DDX18, MYLIP, HSP90AB1, DDIT3, ADA, CPNE3, APEX1, SRP19, NELL2, IMPDH2, RTRAF, SRSF9, SNRNP35, SEC61G, NAA38, PRKCH, PSMC2, STX8, ALDH2, COX17, SRP14, CD83, RNF103, NGDN, DCTN5, NDUFA9, PPA1, PRPF31, RPL10A, METTL5, ANXA1, ATP5F1C, MAPRE1, FBXO33, CREBRF, MRPS30, LEF1, VIM, HLA-DQA1, SLIRP, EMC4, EIF4B, CXCR4, PROK2, ARPC3, CARD19, PIGY, YPEL5, PHB2, DIMT1, COX7C, S100A4, TMEM147, RBM17, RPL36, RPS5, RPS4X, PEPD, C12orf57, MALSU1, NOSIP, MOAP1, RPS21, RBM5, DDX5, GLRX, AIP, FLT3LG, CCDC12, SETD2, NUP153, SPCS1, HNRNPL, BRI3, CCNL1, NDUFS5, KANSL2, EIF6, NSA2, PFDN1, SNRPB, SESN1, LSM7, CLDND1, UQCRFS1, CYC1, SNRNP25, JUNB, H3-3B, TMEM258, RPL17, CHURC1, MAP3K8, HSPA9, CHMP1B, RAB2A, TOP2B, KLHDC2, PDCD6, SGK1, COX5B, DHX15, RPL23A, ID3, AP3B1, MED30, ADPGK, RPL19
Column: CTM2-15-e70498-s008.docx-0-Downregulated_genes

Paper: PMC12518780
